Paper: PMC1236614
Gene lists read by software from the paper's tables and supplementary files (Rummagene). Names were converted to human gene symbols, whatever the organism studied; row order is not kept.

Column: 1476-4598-4-26-S6.xls-153_list_GO-Unnamed_2
Caption: Additional File 6Table S4: Analysis of stage using SAM  Click here for file
Genes (101): A2M, ACTA2, ADM, ADNP, AEBP1, ALDH1A1, ALPL, ANTXR1, APOD, BGN, BTG2, C1R, C1S, C4A, CALD1, CCN1, CCN2, CD99, CDC42BPA, CDH11, CEP170, CLDN7, CLIC4, COL1A2, COL3A1, COL4A2, COL5A2, COL6A1, COL6A2, COL6A3, COL9A1, CPZ, CRHBP, CRIP1, CRYAB, ELOA, EML1, EPB41L2, FBLN1, FGF12, FGF7, GJA1, HSD11B1, IGFBP5, IGFBP7, IGLL1, IL18RAP, ISLR, JUNB, KRT19, KRT7, L1CAM, LAMC1, LBH, LOXL1, LRIG1, LTBP2, MALT1, MBNL2, MDN1, MGP, MRC2, MYB, NR4A1, NUCKS1, OAF, PBX1, PCOLCE, PDGFRA, PHC2, PLPP3, PMP22, POLR2B, POSTN, PRC1, RAB31, RGS1, RGS16, SCN2B, SERPING1, SMARCA2, SPARC, SPART, SPOCK2, SULF1, SUV39H1, TAGLN, TCF4, TFDP1, THBS1, THBS2, TIMP2, TNC, TNFAIP3, TPM2, TRPS1, TSC22D1, TSHZ1, VIM, VPS35, YARS1
